Paper: PMC11549447 (part 3 of 4)
Gene lists read by software from the paper's tables and supplementary files (Rummagene). Names were converted to human gene symbols, whatever the organism studied; row order is not kept.

Column: 44319_2024_250_MOESM3_ESM.xlsx-Summary_-_Peptide-Unnamed_9
Genes (1939): AAAS AAGAB AAMP AAR2 AARS2 AARSD1 AASS ABCA13 ABCD3 ABCE1 ABCF1 ABCF2 ABHD14B ACAA1 ACAA2 ACAD9 ACADM ACADSB ACAP2 ACAT1 ACAT2 ACBD3 ACLY ACO1 ACOT13 ACOT2 ACOT7 ACP1 ACSL3 ACSL4 ACTB ACTBL2 ACTC1 ACTL6A ACTN1 ACTN4 ACTR10 ACTR1A ACTR1B ADAR ADAT3 ADD1 ADH5 ADNP ADPGK ADRM1 ADSL ADSS2 AFG2A AFG3L2 AFTPH AGK AGL AGO2 AGPS AHCY AHCYL1 AHSA1 AHSG AIFM1 AIMP1 AIMP2 AIP AKAP11 AKAP17A AKAP8 AKAP8L AKAP9 ALDH16A1 ALDH18A1 ALDH1B1 ALDH3A2 ALDH9A1 ALDOA ALYREF AMOT ANAPC5 ANK2 ANKEF1 ANKFY1 ANKHD1 ANKRD17 ANKRD28 ANKRD39 ANKS1A ANP32E ANXA2 ANXA6 AP1G1 AP1M1 AP1S1 AP2A1 AP2A2 AP2B1 AP2M1 AP2S1 AP3B1 AP3M1 AP3S1 APEH API5 APMAP APOB APPL1 AQR ARAF ARCN1 ARGLU1 ARHGAP17 ARHGAP21 ARHGEF1 ARHGEF10 ARHGEF12 ARHGEF2 ARID1A ARIH1 ARIH2 ARL6IP5 ARMC6 ARPC1A ARPC2 ARPC3 ARPC5 ARRB2 ASCC2 ASCC3 ASNS ASPH ASPSCR1 ATG16L1 ATG4B ATG5 ATIC ATL2 ATP1A1 ATP1B3 ATP2A1 ATP2A2 ATP5F1A ATP5F1B ATP5F1C ATP5F1D ATP5ME ATP5MF ATP5MG ATP5MK ATP5PB ATP5PD ATP5PF ATP5PO ATP6V0D1 ATP6V1A ATP6V1D ATP6V1E1 ATP6V1F ATP6V1H ATR ATRX ATXN10 ATXN2 AUP1 AURKB BABAM1 BAG2 BAG3 BAG6 BAIAP2L1 BANF1 BASP1 BAZ1A BCAP31 BCAS2 BCCIP BCKDK BCLAF1 BIRC6 BLM BLMH BLOC1S2 BLVRA BMS1 BOLA2B BOP1 BRAT1 BRCC3 BRI3BP BRIX1 BUB1 BUB1B BUB3 BUD31 BZW1 C17orf75 C19orf25 C1D C1QBP C1orf35 C4A C8orf33 CACTIN CACYBP CAD CALU CAMK2D CAMK2G CAMSAP3 CAND1 CAP1 CAPN1 CAPN2 CAPN7 CAPNS1 CAPRIN1 CAPZA1 CAPZA2 CARM1 CARS1 CASP7 CASP8 CBFB CBLL1 CBR1 CBX1 CBX3 CCAR1 CCAR2 CCDC124 CCDC22 CCDC47 CCDC8 CCDC86 CCDC88A CCDC93 CCNT1 CCT2 CCT3 CCT4 CCT5 CCT6A CCT7 CCT8 CD2BP2 CDC16 CDC20 CDC23 CDC27 CDC37 CDC40 CDC42 CDC42BPA CDC42BPB CDC45 CDC5L CDC73 CDIPT CDK1 CDK11A CDK12 CDK16 CDK2 CDK5 CDK5RAP3 CELF1 CENPF CEP350 CEP70 CFAP20 CHAMP1 CHCHD3 CHD1 CHD4 CHERP CHORDC1 CHTOP CHUK CIAO1 CIAO2B CIP2A CIRBP CKAP4 CKAP5 CLASP2 CLIC1 CLIC4 CLINT1 CLPP CLPTM1 CLPTM1L CLPX CLTA CLTB CLTC CMAS CMPK1 CMSS1 CNBP CNOT1 CNOT10 CNOT11 CNOT7 CNP COA3 COIL COMMD2 COMMD3 COMMD4 COMMD8 COPA COPB1 COPB2 COPE COPG1 COPG2 COPS2 COPS3 COPS4 COPS6 COPS7A COPS7B COPS8 COPZ1 COQ8A COTL1 COX5A COX5B COX6A1 COX6C COX7A2 COX7B COX7C COXFA4 CPNE1 CPNE3 CPS1 CPSF1 CPSF2 CPSF3 CPSF4 CPSF6 CPSF7 CPVL CRBN CRNKL1 CRTAP CSDE1 CSK CSNK2A1 CSNK2B CSTF1 CTBP1 CTBP2 CTNNB1 CTNNBL1 CTPS1 CTPS2 CTR9 CUL1 CUL2 CUL3 CUL4A CUL5 CWC15 CWC22 CWC25 CXorf38 CYB5A CYB5B CYB5R3 CYC1 CYFIP1 CYFIP2 CYP51A1 CYRIB DAD1 DAP3 DARS1 DAZAP1 DBN1 DCAF1 DCAF16 DCAF7 DCAF8 DCD DCK DCP1A DCUN1D5 DDA1 DDAH2 DDB1 DDI2 DDOST DDX1 DDX17 DDX18 DDX19A DDX19B DDX20 DDX21 DDX23 DDX39A DDX3X DDX41 DDX46 DDX47 DDX5 DDX50 DDX6 DEK DHCR7 DHX15 DHX16 DHX30 DHX36 DHX38 DHX40 DHX57 DHX9 DICER1 DIS3 DLAT DLD DLG5 DNA2 DNAAF10 DNAAF5 DNAH9 DNAJA1 DNAJA2 DNAJA3 DNAJB11 DNAJB2 DNAJB6 DNAJC10 DNAJC13 DNAJC21 DNAJC3 DNAJC7 DNM2 DNMT1 DOCK4 DOCK7 DPH5 DPM1 DPY30 DPYSL2 DPYSL5 DRG1 DSG2 DUS3L DUSP12 DUSP9 DYM DYNC1H1 DYNC1LI1 DYNC1LI2 DYNC2H1 DYNLL1 DYNLRB1 DYNLT1 E2F7 EARS2 EBNA1BP2 ECHDC1 ECI1 ECPAS EDC3 EDC4 EDRF1 EEF1A1 EEF1D EEF1E1 EEF1G EEF2 EFCAB5 EFTUD2 EIF1AX EIF2A EIF2AK2 EIF2S1 EIF2S2 EIF3A EIF3C EIF3D EIF3E EIF3F EIF3G EIF3I EIF3J EIF3K EIF3M EIF4A1 EIF4A3 EIF4B EIF4E EIF4G2 EIF4G3 EIF4H EIF5 EIF5A EIF5B EIF6 ELAC2 ELMO2 ELOB ELOC ELP1 ELP2 ELP3 EMC1 EMC2 EMC8 EMD EML4 ENO1 ENY2 EP300 EPB41 EPB41L2 EPPK1 EPRS1 ERAL1 ERC1 ERCC6L ERGIC3 ERH ERLIN2 ERP44 ESYT1 ETFA ETFB EWSR1 EXOC1 EXOC4 EXOC5 EXOC7 EXOC8 EXOSC1 EXOSC10 EXOSC4 EXOSC6 EXOSC8 FABP5 FADD FAF2 FAHD2A FAM120A FAM133B FAM32A FAM91A1 FANCI FAR1 FARSA FARSB FASN FASTKD2 FASTKD4 FASTKD5 FAU FBL FBP1 FBXO9 FBXW11 FDPS FDXR FECH FEN1 FIP1L1 FKBP4 FKBP5 FKBP8 FLAD1 FLG2 FLII FLNA FLNB FLNC FLOT1 FMR1 FOXP4 FPGS FRG1 FSCN1 FTSJ3 FUBP3 FXR1 G3BP1 G3BP2 GADD45GIP1 GAK GALE GALK1 GANAB GAPDH GART GATAD2A GATAD2B GATD3 GBF1 GCA GCAT GCFC2 GCLM GCN1 GDI2 GEMIN4 GEMIN5 GET3 GFM1 GID8 GIGYF2 GINS3 GIT1 GIT2 GLE1 GLG1 GLRX3 GLUD1 GMFB GMPPA GMPPB GMPS GNL1 GNL3 GNL3L GNPNAT1 GOLGA3 GOLIM4 GOLPH3 GOSR2 GOT2 GPD1L GPD2 GPKOW GPN1 GPRASP2 GPS1 GRHPR GRK2 GRN GRPEL1 GRPEL2 GRSF1 GRWD1 GSPT2 GSTK1 GSTO1 GTF2B GTF2H2C GTF2I GTF3C1 GTF3C3 GTF3C4 GTF3C5 GTPBP3 GTPBP4 GYS1 H1-10 H1-2 H2AC12 H2AC8 H2AZ2 H2BC21 HACD3 HACL2 HADHA HADHB HAT1 HAUS3 HAX1 HBA1 HBB HBS1L HDAC1 HDAC2 HDAC3 HDDC2 HDHD5 HDLBP HEATR1 HEATR3 HECTD1 HECTD3 HELLS HELZ HERC1 HGH1 HIBADH HIBCH HINT1 HINT3 HK1 HK2 HLA-A HMCES HMGB1 HMGN1 HMGN2 HMOX1 HNRNPLL HNRNPUL1 HNRNPUL2 HOMER1 HOMER2 HOMER3 HPF1 HPRT1 HPS6 HRNR HSD17B12 HSD17B4 HSDL2 HSP90AA1 HSP90AB1 HSP90B1 HSPA14 HSPA1A HSPA2 HSPA4L HSPA5 HSPA8 HSPA9 HSPBP1 HSPD1 HSPH1 HTATSF1 HUWE1 IARS1 IARS2 IDH1 IDH2 IDH3A IDH3B IDH3G IFRD1 IFRD2 IFT122 IFT25 IFT57 IGF2BP1 IGF2BP2 IGF2BP3 IGF2R IK ILF2 ILK ILKAP IMMT IMPDH2 INA INPP4A INPPL1 INTS3 INTS9 IPO4 IPO5 IPO7 IPO8 IPO9 IQGAP1 IRF3 IRS4 IST1 ISY1 ITPA IVNS1ABP JAK1 JUP KCMF1 KDELR2 KDM1A KDM3B KEAP1 KHDRBS1 KHSRP KIF11 KIF13B KIF1A KIF21A KIF2A KIF5B KIFBP KLC2 KLC3 KLC4 KLHL11 KPNA1 KPNA2 KPNA3 KPNA4 KPNA5 KPNA6 KPNB1 KPRP KRI1 KRR1 KTN1 KYAT3 L2HGDH LAGE3 LAMP1 LAMP2 LAP3 LARP4 LARP4B LARS1 LAS1L LBR LCMT1 LDHA LDHB LETM1 LIG1 LIG3 LIMD1 LIMS1 LIN28B LIN7A LLGL1 LMAN1 LMAN2 LMO7 LONP1 LPCAT1 LRATD2 LRCH2 LRCH3 LRPPRC LRRC1 LRRC40 LRRC47 LRRC59 LRWD1 LSG1 LSM12 LSM4 LTA4H LTN1 LTV1 LUC7L LUC7L2 LUC7L3 LXN LYAR LYPLA1 LYPLA2 LYPLAL1 MAD2L1 MAEA MAGED1 MAGED2 MAGOHB MAIP1 MALT1 MAP1B MAP2K1 MAP2K2 MAP2K7 MAP4 MAP4K4 MAP7 MAP7D1 MARK3 MAT1A MAT2A MBD3 MBNL1 MCAT MCCC1 MCM2 MCM3 MCM4 MCM5 MCM6 MCM7 MCMBP MDC1 MDH1 MDN1 MED1 MEMO1 METAP2 METTL13 MFAP1 MFN2 MGA MID1 MIF MIS18A MKRN2 MLF2 MLLT11 MLST8 MMS19 MMUT MOB1A MOGS MON2 MOV10 MPDU1 MPHOSPH6 MPRIP MRE11 MRI1 MRM3 MRPL10 MRPL11 MRPL12 MRPL15 MRPL18 MRPL21 MRPL23 MRPL24 MRPL30 MRPL37 MRPL38 MRPL39 MRPL4 MRPL41 MRPL46 MRPL47 MRPL48 MRPL49 MRPL50 MRPL53 MRPL55 MRPL58 MRPS14 MRPS16 MRPS17 MRPS18B MRPS2 MRPS22 MRPS23 MRPS25 MRPS26 MRPS27 MRPS28 MRPS31 MRPS34 MRPS35 MRPS5 MRPS7 MRPS9 MRTO4 MSH2 MSH3 MSH6 MST1 MSTO1 MT-CO2 MTA1 MTA2 MTA3 MTCH2 MTHFD1 MTHFD1L MTIF2 MTMR1 MTMR14 MTMR6 MTMR9 MTR MTREX MTX1 MYBBP1A MYCBP MYEF2 MYH10 MYH14 MYH9 MYL12A MYL6 MYL6B MYO18A MYO1B MYO1C MYO1D MZT2A NAA10 NAA15 NAA20 NAA25 NAE1 NAIP NAMPT NANS NAP1L1 NAP1L4 NARS1 NARS2 NASP NAXE NCAPG NCAPG2 NCAPH NCBP1 NCBP3 NCDN NCKAP1 NCLN NCOA5 NDRG1 NDRG3 NDUFA10 NDUFA13 NDUFA2 NDUFA3 NDUFA5 NDUFA6 NDUFA8 NDUFAB1 NDUFAF3 NDUFAF4 NDUFB10 NDUFB11 NDUFB2 NDUFB3 NDUFB4 NDUFB7 NDUFB9 NDUFS1 NDUFS2 NDUFS3 NDUFS5 NDUFS7 NDUFS8 NDUFV1 NDUFV2 NEDD8 NEFL NEFM NEK7 NEK9 NELFB NEURL4 NIBAN2 NIP7 NIPSNAP1 NKAP NKIRAS2 NKRF NLE1 NMD3 NME2 NOB1 NOC2L NOL10 NOL11 NOL9 NOM1 NOMO2 NONO NOP14 NOP2 NOP56 NOP58 NOSIP NPEPPS NPLOC4 NPM1 NPM3 NRBP1 NSDHL NSF NSRP1 NSUN2 NT5C2 NT5DC1 NTPCR NUB1 NUBP2 NUCLEOLIN NUDC NUDT21 NUP107 NUP133 NUP153 NUP155 NUP160 NUP188 NUP205 NUP210 NUP214 NUP37 NUP42 NUP50 NUP54 NUP62 NUP85 NUP88 NUP93 NUP98 NVL NXF1 OBI1 OCIAD1 OCRL OGA OGFR OGT OPA1 ORC2 ORC5 OSBPL8 OSGEP OSTF1 OTUB1 OTUD4 OTUD6B OTULIN OXA1L OXCT1 P3H1 P4HB PABPN1 PACSIN2 PAF1 PAFAH1B1 PAICS PAIP1 PANK4 PAPSS1 PAPSS2 PARP1 PC PCGF6 PCID2 PCNA PCYOX1 PCYT1A PDCD5 PDCD6 PDE12 PDHA1 PDHB PDIA3 PDIA6 PDK1 PDLIM5 PDS5A PDS5B PDXDC1 PDXP PELO PELP1 PES1 PEX14 PFAS PFKFB2 PFKFB3 PFKL PFKM PFKP PGAM5 PGD PGK1 PGLS PGM1 PGM2 PGM3 PGP PGRMC1 PGRMC2 PHB1 PHF3 PHF5A PHF6 PHGDH PI4KA PIGK PIGS PIH1D1 PIK3C2A PIK3R1 PIK3R4 PIN1 PITPNA PITPNB PITRM1 PJA2 PKM PKN1 PKN2 PLAA PLK1 PLOD1 PLPBP PLRG1 PLS1 PLS3 PMPCA PMPCB PNMA2 PNN POGZ POLA1 POLA2 POLD1 POLD2 POLD3 POLDIP2 POLDIP3 POLE2 POLR1A POLR1B POLR1C POLR1D POLR2A POLR2B POLR2C POLR2E POLR2H POLR2I POLR2L POLR3A POLR3B POLR3C POLRMT POR PPIA PPID PPIE PPIG PPIH PPIL1 PPIL4 PPM1B PPP1CA PPP1CB PPP1CC PPP1R12A PPP1R8 PPP2CA PPP2R1A PPP2R1B PPP2R5C PPP2R5D PPP4R1 PPP4R3A PPP5C PPP6C PPP6R1 PPP6R3 PPT1 PRC1 PRDX1 PRDX2 PRDX3 PRDX6 PREP PREPL PRKCA PRKCD PRKCI PRKDC PRMT1 PRMT2IP PRMT3 PRMT5 PRPF19 PRPF3 PRPF31 PRPF38A PRPF4 PRPF40A PRPF6 PRPF8 PRPH PRPS1 PRPS2 PRPSAP1 PRPSAP2 PRRC2A PRRC2C PSAP PSIP1 PSMA1 PSMA2 PSMA3 PSMA4 PSMA5 PSMA6 PSMA7 PSMB1 PSMB2 PSMB3 PSMB5 PSMC1 PSMC2 PSMC4 PSMC5 PSMD1 PSMD10 PSMD11 PSMD12 PSMD13 PSMD14 PSMD2 PSMD3 PSMD4 PSMD6 PSMD7 PSMD8 PSMD9 PSME2 PSME3 PSMF1 PSMG1 PSMG2 PSPC1 PTCD3 PTGES2 PTPN1 PTRH2 PTS PURA PWP1 PWP2 PYCR1 PYCR2 PYCR3 PYGB PYGL PYM1 PYROXD1 QPCT QPCTL QRICH1 QTRT2 R3HDM1 RAB10 RAB11A RAB14 RAB1A RAB1B RAB3GAP1 RAB3GAP2 RAB5C RABEPK RABGGTA RABL3 RACK1 RAD21 RAD50 RADX RAE1 RAI14 RALY RAN RANBP1 RANBP2 RANBP9 RANGAP1 RAP1A RAP1GDS1 RARS1 RBBP4 RBBP6 RBBP7 RBBP9 RBFOX1 RBM14 RBM15 RBM17 RBM22 RBM25 RBM26 RBM27 RBM3 RBM34 RBM39 RBM4 RBM5 RBM6 RBM8A RBMX RBX1 RCC1 RCN1 RCN2 RDH11 RECQL REPIN1 RFC1 RFC2 RFC3 RFC4 RFC5 RHOA RIC8A RIF1 RIMOC1 RING1 RIOK1 RIPK1 RMDN3 RMND5A RNASEH2A RNF126 RNF138 RNF2 RNF20 RNF40 RNGTT RNH1 RNPEP RNPS1 RO60 ROCK1 RP1 RPA1 RPA3 RPF2 RPL10 RPL10A RPL11 RPL12 RPL13 RPL13A RPL14 RPL15 RPL17 RPL18 RPL18A RPL19 RPL21 RPL22 RPL23 RPL23A RPL24 RPL26 RPL26L1 RPL27 RPL27A RPL28 RPL29 RPL3 RPL30 RPL31 RPL32 RPL34 RPL35 RPL35A RPL36 RPL36A RPL36AL RPL37 RPL37A RPL38 RPL4 RPL5 RPL6 RPL7 RPL7A RPL8 RPL9 RPLP0 RPLP1 RPLP2 RPN1 RPN2 RPP30 RPRD1A RPRD2 RPS10 RPS11 RPS12 RPS13 RPS14 RPS15 RPS15A RPS16 RPS17 RPS18 RPS19 RPS2 RPS20 RPS21 RPS23 RPS24 RPS25 RPS26 RPS27 RPS27A RPS27L RPS28 RPS29 RPS3 RPS3A RPS4X RPS5 RPS7 RPS8 RPS9 RPSA RRBP1 RRM1 RRM2 RRP1 RRP15 RRP1B RSL1D1 RSRC1 RTCA RTCB RTF2 RTN3 RTRAF RUVBL1 RUVBL2 S100A7 S100A8 S100A9 SACM1L SAE1 SAFB SAFB2 SAMHD1 SAP18 SAR1A SARNP SART1 SART3 SATB2 SBDS SCAF4 SCAF8 SCAMP3 SCFD1 SCML2 SCYL1 SCYL2 SDF2L1 SDF4 SDHA SDHB SEC11A SEC13 SEC16A SEC22B SEC23A SEC23B SEC23IP SEC24A SEC24B SEC24C SEC24D SEC31A SEC61B SEC63 SEH1L SENP3 SEPTIN9 SERBP1 SERPINH1 SETD1A SF1 SF3B1 SF3B2 SF3B3 SF3B4 SF3B5 SF3B6 SFXN1 SHMT1 SHMT2 SHPK SIPA1L2 SKA1 SKIC2 SKIC3 SKIC8 SKP1 SKP2 SLAIN1 SLAIN2 SLC1A5 SLC25A1 SLC25A10 SLC25A11 SLC25A12 SLC25A13 SLC25A3 SLC25A4 SLC25A5 SLC25A6 SLC27A4 SLC3A2 SLFN11 SLIRP SLIT2 SLU7 SMAD5 SMARCA4 SMARCA5 SMARCAD1 SMARCB1 SMARCC1 SMARCC2 SMARCE1 SMC2 SMC3 SMC4 SMCHD1 SMG8 SMS SMU1 SNAP29 SNAPIN SND1 SNRNP27 SNRNP40 SNU13 SNX27 SNX4 SNX6 SNX9 SORD SORT1 SPAG5 SPAG9 SPART SPC24 SPCS2 SPIN1 SPIN2A SPOUT1 SPTAN1 SPTBN1 SPTLC1 SRI SRM SRP14 SRP19 SRP54 SRP68 SRP72 SRP9 SRPK1 SRPRA SRPRB SRRM2 SRRT SRSF1 SRSF10 SRSF11 SRSF2 SRSF3 SRSF4 SRSF5 SRSF6 SRSF7 SRSF9 SSB SSBP1 SSR1 SSR2 SSR4 SSRP1 SSU72 STAM STAT1 STAT3 STAU1 STEEP1 STIP1 STK25 STK26 STK3 STK38L STOML2 STRAP STRN STT3A STUB1 STXBP2 STXBP3 SUCLG1 SUCLG2 SUGT1 SUMO1 SUN2 SUPT16H SUPT5H SUPT6H SURF4 SYNCRIP TAB1 TAB2 TAB3 TACO1 TAF10 TAF15 TAF4 TAGLN2 TARDBP TARS1 TARS2 TARS3 TASOR TBC1D23 TBC1D4 TBCB TBCD TBK1 TBL1XR1 TBL2 TBL3 TCAF1 TCF25 TCOF1 TECR TELO2 TES TEX10 TFIP11 THOC2 THOC3 THOC6 THOP1 TIA1 TIMM13 TIMM44 TIMM50 TLE1 TLE3 TLE4 TLE5 TMCO1 TMED1 TMED10 TMED2 TMED7 TMED9 TMEM11 TMEM33 TMEM43 TMPO TMX1 TMX2 TMX3 TNPO1 TNRC6B TOE1 TOMM22 TOMM34 TOMM40 TOMM70 TONSL TOP2A TOP2B TP53RK TPP2 TRA2A TRA2B TRAFD1 TRAM1 TRAP1 TRAPPC3 TRAPPC5 TRAPPC8 TRIM21 TRIM24 TRIM25 TRIM27 TRIM28 TRIM32 TRIM33 TRIP12 TRIP13 TRMT1 TRMT10C TRMT112 TRMT13 TRMT1L TRMT2A TRMT6 TRUB1 TSLIG3A TSN TSNAX TSR1 TTC1 TTC38 TTC4 TTC9C TTF2 TTK TUBA1A TUBA1C TUBA4A TUBB TUBB2A TUBB2B TUBB3 TUBB6 TUBG1 TUFM TXN2 TXNDC17 TXNDC9 TXNL1 TYW3 U2AF1 U2AF2 U2SURP UBA1 UBA52 UBAP2L UBE2C UBE2E1 UBE2G2 UBE2I UBE2M UBE2O UBE2Q1 UBE2Z UBE3A UBE3C UBL5 UBR4 UBR5 UBXN6 UCHL1 UCHL5 UCK2 UFL1 UGDH UHRF1 UMPS UNC45A UPF1 UQCRB UQCRC1 UQCRC2 UQCRFS1 UQCRH UQCRQ URGCP UROD USP10 USP11 USP14 USP15 USP22 USP24 USP33 USP39 USP48 USP5 USP7 USP9X UTP18 UTP4 UTRN VAPA VARS1 VAT1 VCP VCPIP1 VDAC1 VDAC2 VDAC3 VIRMA VPS11 VPS16 VPS18 VPS25 VPS26A VPS26B VPS33A VPS33B VPS35 VPS45 VPS4A VPS51 VPS52 VRK1 VTA1 WAPL WARS1 WDFY1 WDHD1 WDR1 WDR18 WDR26 WDR3 WDR33 WDR36 WDR41 WDR43 WDR5 WDR6 WDR70 WDR75 WDR77 WDR82 WDTC1 WNK1 WRAP53 WRNIP1 XAB2 XRCC1 XRN1 XRN2 YBX1 YBX3 YIPF5 YME1L1 YOD1 YTHDC1 YTHDC2 YTHDF1 YTHDF2 ZBTB2 ZBTB35 ZC3H11A ZC3H13 ZC3H15 ZC3H18 ZC3H4 ZC3H7A ZC3H7B ZC3HAV1 ZCCHC8 ZFR ZGPAT ZMYM1 ZMYM2 ZMYM3 ZMYM4 ZMYND8 ZNF296 ZNF326 ZNF598 ZNF639 ZNG1A ZRANB2 ZZEF1

Column: 44319_2024_250_MOESM3_ESM.xlsx-Summary_-_Protein-Unnamed_8
Genes (1274): AAAS AAGAB AAMP AAR2 AARS2 AASS ABCD3 ABCE1 ABHD14B ACAA1 ACAA2 ACAD9 ACAP2 ACAT1 ACAT2 ACBD3 ACLY ACO1 ACSL3 ACTN4 ACTR10 ACTR1A ACTR3 ADAT3 ADH5 ADNP ADRM1 ADSL ADSS2 AFG3L2 AGK AGPS AHCY AHSA1 AHSG AIMP2 AIP AK4 AKAP11 AKAP8 AKAP8L AKT2 ALDH1B1 ALDH9A1 ALYREF AMOT ANAPC1 ANAPC5 ANKEF1 ANKRD39 ANKS1A ANXA6 AP1M1 AP1S1 AP2S1 AP3B1 AP3M1 AP3S1 APEH APPL1 AQR ARAF ARCN1 ARGLU1 ARHGAP21 ARIH1 ARIH2 ARL6IP5 ARPC1A ARPC2 ARPC3 ASCC3 ATP1B3 ATP5F1B ATP5F1C ATP5F1D ATP5ME ATP5MG ATP5MK ATP5PB ATP5PD ATP5PO ATP6V0D1 ATP6V1D BABAM1 BAG3 BAIAP2L1 BANF1 BASP1 BCAS2 BCCIP BIRC6 BLM BLMH BLVRA BMS1 BRAT1 BRI3BP BRIX1 BSG BUD31 C17orf75 C1D C1QBP CAD CAMSAP3 CAND1 CAP1 CAPN1 CAPN2 CAPN7 CAPNS1 CAPZA1 CAPZA2 CAPZB CBFB CBR1 CBX1 CBX3 CBX5 CCDC124 CCDC22 CCDC8 CCDC86 CCDC88C CCDC93 CCNT1 CCT2 CCT3 CCT4 CCT5 CCT6A CCT7 CCT8 CD2BP2 CDC20 CDC37 CDC40 CDC42 CDC42BPB CDC5L CDC73 CDK1 CDK5 CENPF CEP350 CFAP20 CFL1 CHAF1B CHAMP1 CHCHD3 CHERP CHLSN CHP1 CHUK CIAO1 CIAO2B CIP2A CIRBP CKAP4 CLIC1 CLIC4 CLINT1 CLNS1A CLPP CLPX CLUH CNOT11 CNOT7 COA3 COIL COMMD3 COMMD4 COMMD8 COPB1 COPG1 COPG2 COPS4 COPS6 COPS7A COPS8 CORO1A CORO1B COTL1 COX4I1 COX5A COX5B COX6A1 COX6C COX7A2 COX7B COX7C COXFA4 CPNE1 CPNE3 CPSF1 CPSF2 CPSF3 CPVL CRTAP CSK CSNK2B CSTF1 CSTF3 CTNNB1 CTPS1 CTPS2 CTR9 CUL1 CUL5 CWC15 CWC22 CWC25 CYB5B CYC1 CYFIP1 CYP51A1 CYRIB DAD1 DARS1 DCAF16 DCAF7 DCAF8 DCK DCTN2 DCTN6 DCUN1D5 DDA1 DDAH2 DDB1 DDX17 DDX18 DDX19A DDX20 DDX21 DDX23 DDX39A DDX3X DDX41 DDX46 DDX47 DDX5 DDX50 DDX6 DEK DHCR7 DHX15 DHX16 DHX38 DHX57 DHX9 DIAPH1 DIS3 DLAT DNAJA1 DNAJA2 DNAJB11 DNAJC13 DNAJC3 DNAJC7 DNMT1 DPM1 DPY30 DPYSL5 DRG1 DSG2 DSP DUSP12 DUSP9 DYNC1H1 DYNC1LI1 DYNLL1 DYNLRB1 DYNLT1 EBNA1BP2 ECPAS EDC3 EDC4 EEF1B2 EEF1E1 EEF2 EIF1AX EIF2AK2 EIF2B1 EIF2B2 EIF2B3 EIF2B5 EIF2D EIF2S1 EIF2S2 EIF2S3 EIF3A EIF3E EIF3F EIF3G EIF3H EIF3I EIF3K EIF3L EIF3M EIF4A1 EIF4A3 EIF4B EIF4G2 EIF5 EIF5B EIF6 ELP1 EMC2 EMC8 EMD ENO1 EP300 EPB41L2 EPPK1 EPRS1 ERAL1 ERCC6L ERH ERLIN2 ERP44 ESD ETFA ETFB EXOC1 EXOC2 EXOC4 EXOC5 EXOC8 EXOSC1 EXOSC4 EXOSC6 EXOSC8 FABP5 FADD FAF2 FAHD2A FAM91A1 FAR1 FARSA FARSB FASN FASTKD5 FAU FBL FBXL18 FEN1 FKBP4 FKBP5 FLG2 FLOT1 FRG1 FSCN1 FTSJ3 FUBP3 G3BP1 GADD45GIP1 GAK GALE GAPDH GART GATAD2B GCA GCLM GCN1 GEMIN4 GEMIN5 GET3 GFM1 GID8 GLRX3 GLS GLUD1 GMFB GMPS GNAI3 GNG12 GNL1 GNL3L GNPNAT1 GOLIM4 GOLPH3 GPD1L GPKOW GPRASP2 GRHPR GRK2 GRPEL1 GRPEL2 GRSF1 GRWD1 GTF2B GTF3C3 GTF3C4 GTPBP4 H1-10 H1-2 H4C1 HACD3 HACL2 HADHA HADHB HAT1 HAUS3 HBA1 HDAC1 HDAC2 HDHD5 HEATR1 HEATR3 HECTD1 HECTD3 HELZ HERC1 HGH1 HIBADH HIBCH HINT1 HINT3 HK2 HMCES HMGB1 HMGN1 HMGN2 HMOX1 HNRNPA0 HNRNPA1 HNRNPA2B1 HNRNPA3 HNRNPC HNRNPDL HNRNPF HNRNPH1 HNRNPH2 HNRNPK HNRNPL HNRNPU HNRNPUL2 HOMER1 HOMER2 HPF1 HPRT1 HPS6 HRNR HSD17B12 HSD17B4 HSDL2 HSP90AB1 HSP90B1 HSPA14 HSPA4 HSPA4L HSPA5 HSPA8 HSPA9 HSPD1 HTATSF1 HTT IARS1 IARS2 IDH1 IDH2 IDH3A IDH3G IFRD1 IFT25 IFT57 IGF2BP1 IGF2BP3 IGF2R IK ILF2 ILK ILKAP IMPDH2 INA INPPL1 IPO7 IPO8 IPO9 IQGAP1 IRS4 IVNS1ABP JAK1 JUP KCMF1 KDM3B KEAP1 KHSRP KIF11 KIF13B KIF5B KIFBP KLC1 KLC2 KLHL11 KPNA1 KPNA2 KPNA3 KPNA4 KPNA6 KPNB1 KPRP KRI1 L2HGDH LAGE3 LAMP1 LARP1 LARP4B LARS1 LBR LCP1 LDHB LETM1 LIMD1 LIN28B LLGL1 LMAN1 LMAN2 LMNB1 LMNB2 LPCAT1 LRATD2 LRBA LRPPRC LRRC1 LRRC40 LRRC47 LRRC59 LRWD1 LSG1 LSM4 LTV1 LUC7L2 LUC7L3 LXN LYAR LYPLA2 MAD2L1 MAIP1 MAP1B MAP2K2 MAPRE1 MAT2A MATR3 MBNL1 MCAT MCCC1 MCM2 MCM4 MCM5 MCM6 MDN1 MED1 MED14 METTL16 MFAP1 MFN2 MICALL1 MID1 MIF MIS18A MLF2 MLLT11 MMUT MOV10 MPHOSPH6 MRM3 MRPL12 MRPL15 MRPL18 MRPL23 MRPL24 MRPL37 MRPL39 MRPL4 MRPL41 MRPL46 MRPL49 MRPL50 MRPL53 MRPL58 MRPS14 MRPS16 MRPS17 MRPS18B MRPS2 MRPS22 MRPS23 MRPS25 MRPS26 MRPS28 MRPS31 MRPS34 MRPS35 MRPS7 MRPS9 MRTO4 MSH2 MSH3 MSI1 MT-CO2 MTA2 MTCH2 MTDH MTHFD1 MTHFD1L MTIF2 MTMR6 MTMR9 MTREX MXRA7 MYCBP MYH9 MYL6B MYO1D MYO6 NAA10 NAA15 NAA20 NAA25 NACC1 NAMPT NANS NAPA NARS1 NARS2 NAT10 NBN NCAPD2 NCAPG NCAPH NCBP1 NCBP3 NCOA5 NDRG1 NDUFA2 NDUFA3 NDUFA6 NDUFA8 NDUFA9 NDUFAB1 NDUFAF3 NDUFAF4 NDUFB10 NDUFB2 NDUFB3 NDUFB7 NDUFB9 NDUFS3 NDUFS5 NDUFS8 NDUFV2 NEDD8 NEFL NEFM NEK9 NELFB NIPSNAP1 NKAP NLE1 NMD3 NOB1 NOC2L NOL11 NOL9 NONO NOP14 NOP56 NOP58 NOSIP NPM3 NRBP1 NSDHL NSF NSRP1 NSUN2 NT5C2 NT5DC1 NTPCR NUBP2 NUCLEOLIN NUDC NUDT21 NUFIP2 NUP107 NUP133 NUP155 NUP160 NUP205 NUP210 NUP37 NUP62 NUP88 NUP93 NXF1 OBI1 OCIAD1 OGT ORC2 ORC5 OSGEP OSTF1 OTUB1 OTUD4 OTULIN OXCT1 P4HB PA2G4 PACSIN2 PAFAH1B1 PANK4 PAPSS1 PARP1 PC PCBP1 PCNA PDIA3 PDLIM5 PDS5A PDXP PELO PELP1 PFAS PFN1 PFN2 PGAM5 PGK1 PGLS PGM1 PGM2 PGP PGRMC1 PHB1 PHB2 PHF5A PHGDH PI4KA PIGK PIH1D1 PIK3C2A PIK3R4 PIN1 PITPNA PKM PLAA PLG PLK1 PLPBP PLRG1 PLS1 PLS3 PMPCA PMPCB PNMA2 PNN POLA1 POLA2 POLD1 POLD2 POLD3 POLDIP2 POLDIP3 POLR1A POLR1C POLR1D POLR2A POLR2B POLR2C POLR2E POLR2I POLR2L POLR3A POLR3C POLRMT POR PPIA PPID PPIG PPIH PPIL1 PPIL4 PPP1CA PPP1CB PPP1R8 PPP1R9B PPP2R1A PPP5C PPP6R1 PPT1 PRDX1 PRDX2 PRDX6 PREP PRIM2 PRKAR1A PRKCA PRKCI PRKDC PRMT3 PRP4K PRPF19 PRPF3 PRPF31 PRPF38A PRPF6 PRPF8 PSIP1 PSMA2 PSMA4 PSMA5 PSMB1 PSMB2 PSMB3 PSMC1 PSMC2 PSMC3 PSMC4 PSMC6 PSMD10 PSMD12 PSMD13 PSMD14 PSMD2 PSMD3 PSMD4 PSMD7 PSMD8 PSMD9 PSME2 PTCD3 PTGES2 PTPN1 PTRH2 PTS PURA PURB PWP1 PWP2 PYCR2 PYGB QPCT QPCTL QRICH1 RAB10 RAB11A RAB14 RAB3GAP2 RAB7A RABGGTA RABL3 RACK1 RAD21 RADX RAE1 RAN RANBP1 RANBP2 RANGAP1 RARS1 RAVER1 RBBP7 RBBP9 RBM10 RBM14 RBM17 RBM22 RBM25 RBM27 RBM3 RBM5 RBM8A RBX1 RCN1 RECQL RFC2 RFC3 RFC4 RHOA RIF1 RIMOC1 RIOK1 RIPK1 RMND5A RNASEH2A RNF113A RNF138 RNF2 RNH1 RNPEP ROCK1 RPA1 RPA3 RPF2 RPL10 RPL10A RPL12 RPL13 RPL13A RPL14 RPL15 RPL18 RPL18A RPL19 RPL21 RPL22 RPL23 RPL23A RPL24 RPL26 RPL27 RPL27A RPL28 RPL29 RPL3 RPL30 RPL31 RPL32 RPL34 RPL35 RPL35A RPL36 RPL36A RPL36AL RPL37 RPL37A RPL38 RPL4 RPL5 RPL6 RPL7 RPL7A RPL8 RPL9 RPLP1 RPLP2 RPN1 RPN2 RPS10 RPS11 RPS12 RPS13 RPS14 RPS15 RPS15A RPS16 RPS17 RPS18 RPS19 RPS2 RPS21 RPS23 RPS25 RPS26 RPS27 RPS27A RPS27L RPS28 RPS29 RPS3 RPS3A RPS4X RPS5 RPS6 RPS7 RPS8 RPS9 RPSA RPTOR RRBP1 RRM1 RRP1 RRP15 RSL1D1 RTCA RTCB RTF2 RTRAF RUVBL1 RUVBL2 S100A7 S100A8 S100A9 SAE1 SAFB2 SAP18 SARNP SART1 SATB2 SBDS SCAF1 SCAMP3 SCFD1 SCML2 SCYL2 SDF2L1 SDHA SDHB SEC22B SEC23A SEC23B SEC23IP SEC24A SEC24C SEC61B SEC63 SENP3 SERPINH1 SETD1A SF3B1 SF3B2 SF3B3 SF3B4 SF3B5 SF3B6 SFPQ SFXN1 SHPK SKA1 SKIC2 SKIC3 SKIC8 SKP1 SLAIN2 SLC16A1 SLC1A5 SLC25A1 SLC25A11 SLC25A5 SLC25A6 SLC27A4 SLFN11 SLK SLU7 SMAD5 SMARCA5 SMARCC1 SMC1A SMC3 SMC4 SMS SMU1 SNAP29 SNAPIN SND1 SNRNP200 SNRNP27 SNRNP40 SNRPA SNRPA1 SNRPB2 SNRPC SNRPD1 SNRPD2 SNRPE SNRPF SNU13 SNW1 SNX4 SNX9 SORD SORT1 SPAG5 SPART SPC24 SPCS2 SPIN1 SPINDOC SPOUT1 SPTBN1 SPTLC1 SRM SRP14 SRP19 SRP54 SRP72 SRP9 SRPRA SRPRB SRRM2 SRSF1 SRSF2 SRSF4 SRSF9 SSB SSBP1 SSR1 SSR2 SSR4 SSRP1 SSU72 STAT1 STK38 STK38L STT3A STXBP3 SUB1 SUCLG1 SUCLG2 SUGT1 SUMO1 SUPT16H SUPT6H SYMPK TAB1 TACO1 TAF4 TARDBP TARS1 TARS2 TBCB TBK1 TBL1XR1 TBL2 TBL3 TCAF1 TCF25 TCP1 TECR TELO2 TFIP11 TFRC THOC2 THOC5 THOP1 THRAP3 TIAL1 TIMM13 TIMM44 TLE5 TLN1 TMED1 TMED10 TMED2 TMED9 TMEM11 TMEM33 TMEM43 TMPO TMX1 TMX3 TOMM22 TOMM34 TOMM40 TOMM70 TP53RK TPP2 TRAFD1 TRAPPC5 TRIM21 TRIM25 TRIM28 TRIM32 TRIP13 TRMT10C TRMT112 TRMT13 TRMT1L TRUB1 TSN TSNAX TSR1 TTC1 TTC38 TTC4 TTC9C TTF2 TTK TTLL12 TUBA1C TUBB TUBB2A TUBB2B TUBB3 TUBB4A TUBB6 TUBG1 TUFM TXN2 TXNDC17 TXNDC9 TXNL1 TYW3 UBA2 UBA52 UBE2I UBE2M UBE2O UBE2Q1 UBE2Z UBE3C UBL5 UCHL1 UCK2 UMPS UQCR10 UQCRB UQCRC1 UQCRC2 UQCRFS1 UQCRH UQCRQ UROD USP11 USP24 UTP18 VARS1 VAT1 VCP VCPIP1 VDAC1 VIM VPS11 VPS16 VPS18 VPS25 VPS26A VPS26B VPS33A VPS33B VPS35 VPS45 VPS4A VRK1 VTA1 WDFY1 WDHD1 WDR1 WDR11 WDR18 WDR3 WDR33 WDR36 WDR43 WDR5 WDR6 WDR62 WDR70 WDR75 WDR77 WDR82 WRAP53 XAB2 XPO1 XPO5 XPO7 XPOT XRCC1 XRCC5 XRCC6 XRN2 YBX1 YTHDC2 YTHDF2 YWHAE YWHAG YWHAH YWHAQ YWHAZ ZBTB2 ZC3H11A ZC3H15 ZC3H18 ZC3H4 ZC3H7A ZCCHC8 ZFR ZMYM1 ZMYM2 ZNF296 ZNF326 ZNF639 ZYX ZZEF1

Column: 44319_2024_250_MOESM3_ESM.xlsx-Summary_-_Protein-Unnamed_9
Genes (1136): AAAS AAGAB AAMP AAR2 AARS2 AASS ABCD3 ABCE1 ABHD14B ACAA1 ACAA2 ACAD9 ACAP2 ACAT1 ACAT2 ACBD3 ACLY ACO1 ACSL3 ACTN4 ACTR10 ACTR1A ADAT3 ADH5 ADNP ADRM1 ADSL ADSS2 AFG3L2 AGK AGPS AHCY AHSA1 AHSG AIMP2 AIP AKAP11 AKAP8 AKAP8L ALDH1B1 ALDH9A1 ALYREF AMOT ANAPC5 ANKEF1 ANKRD39 ANKS1A ANXA6 AP1M1 AP1S1 AP2S1 AP3B1 AP3M1 AP3S1 APEH APPL1 AQR ARAF ARCN1 ARGLU1 ARHGAP21 ARIH1 ARIH2 ARL6IP5 ARPC1A ARPC2 ARPC3 ASCC3 ATP1B3 ATP5F1B ATP5F1C ATP5F1D ATP5ME ATP5MG ATP5MK ATP5PB ATP5PD ATP5PO ATP6V0D1 ATP6V1D BABAM1 BAG3 BAIAP2L1 BANF1 BASP1 BCAS2 BCCIP BIRC6 BLM BLMH BLVRA BMS1 BRAT1 BRI3BP BRIX1 BUD31 C17orf75 C1D C1QBP CAD CAMSAP3 CAND1 CAP1 CAPN1 CAPN2 CAPN7 CAPNS1 CAPZA1 CAPZA2 CBFB CBR1 CBX1 CBX3 CCDC124 CCDC22 CCDC8 CCDC86 CCDC93 CCNT1 CCT2 CCT3 CCT4 CCT5 CCT6A CCT7 CCT8 CD2BP2 CDC20 CDC37 CDC40 CDC42 CDC42BPB CDC5L CDC73 CDK1 CDK5 CENPF CEP350 CFAP20 CHAMP1 CHCHD3 CHERP CHUK CIAO1 CIAO2B CIP2A CIRBP CKAP4 CLIC1 CLIC4 CLINT1 CLPP CLPX CNOT11 CNOT7 COA3 COIL COMMD3 COMMD4 COMMD8 COPB1 COPG1 COPG2 COPS4 COPS6 COPS7A COPS8 COTL1 COX5A COX5B COX6A1 COX6C COX7A2 COX7B COX7C COXFA4 CPNE1 CPNE3 CPSF1 CPSF2 CPSF3 CPVL CRTAP CSK CSNK2B CSTF1 CTNNB1 CTPS1 CTPS2 CTR9 CUL1 CUL5 CWC15 CWC22 CWC25 CYB5B CYC1 CYFIP1 CYP51A1 CYRIB DAD1 DARS1 DCAF16 DCAF7 DCAF8 DCK DCUN1D5 DDA1 DDAH2 DDB1 DDX17 DDX18 DDX19A DDX20 DDX21 DDX23 DDX39A DDX3X DDX41 DDX46 DDX47 DDX5 DDX50 DDX6 DEK DHCR7 DHX15 DHX16 DHX38 DHX57 DHX9 DIS3 DLAT DNAJA1 DNAJA2 DNAJB11 DNAJC13 DNAJC3 DNAJC7 DNMT1 DPM1 DPY30 DPYSL5 DRG1 DSG2 DUSP12 DUSP9 DYNC1H1 DYNC1LI1 DYNLL1 DYNLRB1 DYNLT1 EBNA1BP2 ECPAS EDC3 EDC4 EEF1E1 EEF2 EIF1AX EIF2AK2 EIF2S1 EIF2S2 EIF3A EIF3E EIF3F EIF3G EIF3I EIF3K EIF3M EIF4A1 EIF4A3 EIF4B EIF4G2 EIF5 EIF5B EIF6 ELP1 EMC2 EMC8 EMD ENO1 EP300 EPB41L2 EPPK1 EPRS1 ERAL1 ERCC6L ERH ERLIN2 ERP44 ETFA ETFB EXOC1 EXOC4 EXOC5 EXOC8 EXOSC1 EXOSC4 EXOSC6 EXOSC8 FABP5 FADD FAF2 FAHD2A FAM91A1 FAR1 FARSA FARSB FASN FASTKD5 FAU FBL FEN1 FKBP4 FKBP5 FLG2 FLOT1 FRG1 FSCN1 FTSJ3 FUBP3 G3BP1 GADD45GIP1 GAK GALE GAPDH GART GATAD2B GCA GCLM GCN1 GEMIN4 GEMIN5 GET3 GFM1 GID8 GLRX3 GLUD1 GMFB GMPS GNL1 GNL3L GNPNAT1 GOLIM4 GOLPH3 GPD1L GPKOW GPRASP2 GRHPR GRK2 GRPEL1 GRPEL2 GRSF1 GRWD1 GTF2B GTF3C3 GTF3C4 GTPBP4 H1-10 H1-2 HACD3 HACL2 HADHA HADHB HAT1 HAUS3 HBA1 HDAC1 HDAC2 HDHD5 HEATR1 HEATR3 HECTD1 HECTD3 HELZ HERC1 HGH1 HIBADH HIBCH HINT1 HINT3 HK2 HMCES HMGB1 HMGN1 HMGN2 HMOX1 HNRNPUL2 HOMER1 HPF1 HPRT1 HPS6 HRNR HSD17B12 HSD17B4 HSDL2 HSP90AB1 HSP90B1 HSPA14 HSPA4L HSPA5 HSPA8 HSPA9 HSPD1 HTATSF1 IARS1 IARS2 IDH1 IDH2 IDH3A IDH3G IFRD1 IFT25 IFT57 IGF2BP1 IGF2BP3 IGF2R IK ILF2 ILK ILKAP IMPDH2 INA INPPL1 IPO7 IPO8 IPO9 IQGAP1 IRS4 IVNS1ABP JAK1 JUP KCMF1 KDM3B KEAP1 KHSRP KIF11 KIF13B KIF5B KIFBP KLC2 KLHL11 KPNA1 KPNA2 KPNA3 KPNA4 KPNA6 KPNB1 KPRP KRI1 L2HGDH LAGE3 LAMP1 LARP4B LARS1 LBR LDHB LETM1 LIMD1 LIN28B LLGL1 LMAN1 LMAN2 LPCAT1 LRATD2 LRPPRC LRRC1 LRRC40 LRRC47 LRRC59 LRWD1 LSG1 LSM4 LTV1 LUC7L2 LUC7L3 LXN LYAR LYPLA2 MAD2L1 MAIP1 MAP1B MAP2K2 MAT2A MBNL1 MCAT MCCC1 MCM2 MCM4 MCM5 MCM6 MDN1 MED1 MFAP1 MFN2 MID1 MIF MIS18A MLF2 MLLT11 MMUT MOV10 MPHOSPH6 MRM3 MRPL12 MRPL15 MRPL18 MRPL23 MRPL24 MRPL37 MRPL39 MRPL4 MRPL41 MRPL46 MRPL49 MRPL50 MRPL53 MRPL58 MRPS14 MRPS16 MRPS17 MRPS18B MRPS2 MRPS22 MRPS23 MRPS25 MRPS26 MRPS28 MRPS31 MRPS34 MRPS35 MRPS7 MRPS9 MRTO4 MSH2 MSH3 MT-CO2 MTA2 MTCH2 MTHFD1 MTHFD1L MTIF2 MTMR6 MTMR9 MTREX MYCBP MYH9 MYL6B MYO1D NAA10 NAA15 NAA20 NAA25 NAMPT NANS NARS1 NARS2 NCAPG NCAPH NCBP1 NCBP3 NCOA5 NDRG1 NDUFA2 NDUFA3 NDUFA6 NDUFA8 NDUFAB1 NDUFAF3 NDUFAF4 NDUFB10 NDUFB2 NDUFB3 NDUFB7 NDUFB9 NDUFS3 NDUFS5 NDUFS8 NDUFV2 NEDD8 NEFL NEFM NEK9 NELFB NIPSNAP1 NKAP NLE1 NMD3 NOB1 NOC2L NOL11 NOL9 NONO NOP14 NOP56 NOP58 NOSIP NPM3 NRBP1 NSDHL NSF NSRP1 NSUN2 NT5C2 NT5DC1 NTPCR NUBP2 NUCLEOLIN NUDC NUDT21 NUP107 NUP133 NUP155 NUP160 NUP205 NUP210 NUP37 NUP62 NUP88 NUP93 NXF1 OBI1 OCIAD1 OGT ORC2 ORC5 OSGEP OSTF1 OTUB1 OTUD4 OTULIN OXCT1 P4HB PACSIN2 PAFAH1B1 PANK4 PAPSS1 PARP1 PC PCNA PCYT1A PDIA3 PDLIM5 PDS5A PDXP PELO PELP1 PFAS PGAM5 PGK1 PGLS PGM1 PGM2 PGP PGRMC1 PHB1 PHF5A PHGDH PI4KA PIGK PIH1D1 PIK3C2A PIK3R4 PIN1 PITPNA PLAA PLK1 PLPBP PLRG1 PLS1 PLS3 PMPCA PMPCB PNMA2 PNN POLA1 POLA2 POLD1 POLD2 POLD3 POLDIP2 POLDIP3 POLR1A POLR1C POLR1D POLR2A POLR2B POLR2C POLR2E POLR2I POLR2L POLR3A POLR3C POLRMT POR PPIA PPID PPIG PPIH PPIL1 PPIL4 PPP1CA PPP1CB PPP1R8 PPP2R1A PPP5C PPP6R1 PPT1 PRDX1 PRDX2 PRDX6 PREP PRKCA PRKCI PRKDC PRMT3 PRPF19 PRPF3 PRPF31 PRPF38A PRPF6 PRPF8 PSIP1 PSMA2 PSMA4 PSMA5 PSMB1 PSMB2 PSMB3 PSMC1 PSMC2 PSMC4 PSMD10 PSMD12 PSMD13 PSMD14 PSMD2 PSMD3 PSMD4 PSMD7 PSMD8 PSMD9 PSME2 PTCD3 PTGES2 PTPN1 PTRH2 PTS PURA PWP1 PWP2 PYCR2 PYGB QPCT QPCTL QRICH1 RAB10 RAB11A RAB14 RAB3GAP2 RABGGTA RABL3 RACK1 RAD21 RADX RAE1 RAN RANBP1 RANBP2 RANGAP1 RARS1 RBBP7 RBBP9 RBM14 RBM17 RBM22 RBM25 RBM27 RBM3 RBM5 RBM8A RBX1 RCN1 RECQL RFC2 RFC3 RFC4 RHOA RIF1 RIMOC1 RIOK1 RIPK1 RMND5A RNASEH2A RNF138 RNF2 RNH1 RNPEP ROCK1 RPA1 RPA3 RPF2 RPL10 RPL10A RPL12 RPL13 RPL13A RPL14 RPL15 RPL18 RPL18A RPL19 RPL21 RPL22 RPL23 RPL23A RPL24 RPL26 RPL27 RPL27A RPL28 RPL29 RPL3 RPL30 RPL31 RPL32 RPL34 RPL35 RPL35A RPL36 RPL36A RPL36AL RPL37 RPL37A RPL38 RPL4 RPL5 RPL6 RPL7 RPL7A RPL8 RPL9 RPLP1 RPLP2 RPN1 RPN2 RPS10 RPS11 RPS12 RPS13 RPS14 RPS15 RPS15A RPS16 RPS17 RPS18 RPS19 RPS2 RPS21 RPS23 RPS25 RPS26 RPS27 RPS27A RPS27L RPS28 RPS29 RPS3 RPS3A RPS4X RPS5 RPS7 RPS8 RPS9 RPSA RRBP1 RRM1 RRP1 RRP15 RSL1D1 RTCA RTCB RTF2 RTRAF RUVBL1 RUVBL2 S100A7 S100A8 S100A9 SAE1 SAFB2 SAP18 SARNP SART1 SATB2 SBDS SCAMP3 SCFD1 SCML2 SCYL2 SDF2L1 SDHA SDHB SEC22B SEC23A SEC23B SEC23IP SEC24A SEC24C SEC61B SEC63 SENP3 SERPINH1 SETD1A SF3B1 SF3B2 SF3B3 SF3B4 SF3B5 SF3B6 SFXN1 SHPK SKA1 SKIC2 SKIC3 SKIC8 SKP1 SLAIN2 SLC1A5 SLC25A1 SLC25A11 SLC25A5 SLC25A6 SLC27A4 SLFN11 SLU7 SMAD5 SMARCA5 SMARCC1 SMC3 SMC4 SMS SMU1 SNAP29 SNAPIN SND1 SNRNP27 SNRNP40 SNU13 SNX4 SNX9 SORD SORT1 SPAG5 SPART SPC24 SPCS2 SPIN1 SPOUT1 SPTBN1 SPTLC1 SRM SRP14 SRP19 SRP54 SRP72 SRP9 SRPRA SRPRB SRRM2 SRSF1 SRSF2 SRSF4 SRSF9 SSB SSBP1 SSR1 SSR2 SSR4 SSRP1 SSU72 STAT1 STK38L STT3A STXBP3 SUCLG1 SUCLG2 SUGT1 SUMO1 SUPT16H SUPT6H TAB1 TACO1 TAF4 TARDBP TARS1 TARS2 TBCB TBK1 TBL1XR1 TBL2 TBL3 TCAF1 TCF25 TECR TELO2 TFIP11 THOC2 THOP1 TIMM13 TIMM44 TLE5 TMED1 TMED10 TMED2 TMED9 TMEM11 TMEM33 TMEM43 TMPO TMX1 TMX3 TOMM22 TOMM34 TOMM40 TOMM70 TP53RK TPP2 TRAFD1 TRAPPC5 TRIM21 TRIM25 TRIM28 TRIM32 TRIP13 TRMT10C TRMT112 TRMT13 TRMT1L TRUB1 TSN TSNAX TSR1 TTC1 TTC38 TTC4 TTC9C TTF2 TTK TUBA1C TUBB TUBB2A TUBB2B TUBB3 TUBB6 TUBG1 TUFM TXN2 TXNDC17 TXNDC9 TXNL1 TYW3 UBA52 UBE2I UBE2M UBE2O UBE2Q1 UBE2Z UBE3C UBL5 UCHL1 UCK2 UMPS UQCRB UQCRC1 UQCRC2 UQCRFS1 UQCRH UQCRQ UROD USP11 USP24 UTP18 VARS1 VAT1 VCP VCPIP1 VDAC1 VPS11 VPS16 VPS18 VPS25 VPS26A VPS26B VPS33A VPS33B VPS35 VPS45 VPS4A VRK1 VTA1 WDFY1 WDHD1 WDR1 WDR18 WDR3 WDR33 WDR36 WDR43 WDR5 WDR6 WDR70 WDR75 WDR77 WDR82 WRAP53 XAB2 XRCC1 XRN2 YBX1 YTHDC2 YTHDF2 ZBTB2 ZC3H11A ZC3H15 ZC3H18 ZC3H4 ZC3H7A ZCCHC8 ZFR ZMYM1 ZMYM2 ZNF296 ZNF326 ZNF639 ZZEF1
